Paper: PMC10740757
Gene lists read by software from the paper's tables and supplementary files (Rummagene). Names were converted to human gene symbols, whatever the organism studied; row order is not kept.

Column: biomedicines-11-03234.nxml--Antigen_Rat_Clone
Genes (7): CD19 CD4 CD68 CD8A ICAM1 SPN THY1
